Paper: PMC9691929
Gene lists read by software from the paper's tables and supplementary files (Rummagene). Names were converted to human gene symbols, whatever the organism studied; row order is not kept.

Column: mmc2.xlsx-Table_S1_Hspa13_Interactors-Gene
Caption: Supplemental Tables S1–S3
Genes (1292): EIF3I FARSA PAIP2B SAFB LDHB RAB8A CHTOP CPVL GNPDA1 SPRR4 PTGES2 SERPIND1 GMDS QPCTL ADSL RUVBL2 SRSF5 CIAO2B ACTR2 HNRNPAB NNT NRDC EEF1G VPS35 TSNAX HGH1 CTNND1 RTCB HDHD2 MYLK2 CALML3 AP1G1 TOMM22 SDHA TXNL1 AK1 MOGS ACO2 TWF1 AZGP1 PDXP SEC11A RPS6 IMMT PRDX6 PUS1 CCDC124 MRTO4 ACTR1A TUBB2A NFS1 DCTPP1 HSPA14 PELO STXBP3 LYPLA2 HAX1 SERPINB1 ARCN1 PHB1 HMGA1 NELFE RHEB PUF60 DHFR GFPT1 PPA2 FBL OSGEP GALK1 ADSS2 CIAO1 RRAS2 SAP18 CTBP2 DPY19L1 PSMA4 HSPE1 PHGDH IPO8 ALYREF GINS3 PARP1 RPS3A EFHD2 CCT7 EPB41L2 DENR RPS8 HSPH1 RPL18A KARS1 YWHAQ XRCC5 BCAT1 TTC1 PEX19 LRRC47 STMN1 RBM4B SLC35B2 PRDX1 RPL8 SLC39A7 HNRNPUL2 MARS1 IFRD1 ACTB DR1 DDX19A HNRNPD RAB1B SHMT1 MTFP1 LAGE3 GLUL CYB5A CALM1 SLAIN2 EIF2S1 EIF4G1 AARS1 H1-10 EMC1 PDHA1 RCN2 EEF2 EIF4A3 ANXA5 USP5 NOMO3 ERLIN1 PSMD9 CUTA SEC22B PIN4 MCM2 PGK1 CCT3 RPS10 BZW1 RANBP3 TUBB4B CBR1 HSPB1 SERPINB4 PYGL NSA2 SNRPD3 SNX1 CKAP4 MCMBP DDX5 CDK4 CAPRIN1 TCEAL4 RPL28 PRKAR2A HGS ACSL3 ALOX12B RPL24 RPL21 CLNS1A COPS3 PPIB SNX7 TXNDC5 IAH1 HDHD5 ACLY PA2G4 STT3A FLG2 CALML5 MTCH2 YARS1 PABPC1 GPX8 PRDX3 RAD18 MDH2 IVD DBN1 VARS1 DSG1 WDR1 CACYBP RPS3 FKBP4 C19orf53 PIP4K2A IARS1 GLO1 HDAC2 RAB10 STT3B RPLP0 RPL13 CSNK2A1 MYH14 PCK2 EIF3D ARPC3 EIF4B HMGA2 PCBP1 IDH1 PTPN11 METTL14 HINT2 HYPK RPS14 ATP6AP1 SNRPF RPS27 CLTC NEU1 POP7 PREP SKP1 HNRNPA1 SLC18B1 TPM3 YWHAG SLC16A1 GPS1 CSRP2 YBX1 SSRP1 REXO2 SLC38A1 RPL10 RPS28 USP4 RPL37 PRKRA ATP5F1C APIP PSMA5 JPT2 PURA PMM2 ATP2A2 NXF1 TUBB8 H2BC12 HNRNPL GRPEL1 RTCA MYDGF ALDH5A1 CNP DAD1 UBA1 RPS24 DLD XPOT AKR7A2 EVPL DNAJC2 HNRNPA2B1 PFKFB3 RPL30 SFN GPD2 RPS5 UBE2M DIS3 TRMT112 CSTA RPL4 NEDD8 CSK THOP1 DGUOK SUB1 SUGT1 DPM3 RHOG SLBP SPINDOC TNPO1 ARL6IP5 UBAP2L SET AGK TUFM TEX264 SART3 RPP14 ABHD12 FAF1 AK2 GDI2 NDUFS1 MTPN HSD17B10 TRIM21 TUBB6 PDCD5 YKT6 POGLUT2 TOR1B AHNAK TUBA1B AKT2 NUDC SLC3A2 CLPTM1L PREB RIOK1 MCM6 BOLA1 NPEPPS STAT3 PSIP1 LPGAT1 RUVBL1 ST13 ATP5IF1 SLC35F6 P3H1 EIF2S2 CYP51A1 RAB9A HMGCL IRS4 GPD1L TM9SF2 WDR44 PPM1G FSCN1 GET3 TOR1A LUC7L2 CNOT12 PGM3 RPA1 PCBP2 PRKCSH SFPQ VIM GOT1 PAFAH1B3 PLAA HOXB9 EMC10 WDR87 CTSB RHOC LGALS7 TBC1D15 PTPN1 ILKAP UBA2 ACAA1 PLEC SIRT1 B4GAT1 HMGN4 CCT5 ATP6V1B2 SUMF2 HDGF SRSF1 KLHDC4 HSD17B12 BOLA2 GOT2 RFC4 HDGFL3 SYNGR1 CTSD TAGLN2 SCYL2 ETFB NSF RAB14 MAVS LYZ RPL27 SLC27A4 TUBB PITHD1 CAPN2 SRSF4 ANP32A CRABP2 CDK5 SNRPB DPP9 CYFIP1 TOMM34 CALU STIP1 GAR1 RNMT CMBL TSC22D3 COX5B DNAJC11 AIFM1 RPL36A PRPF19 MCTS1 FBXO22 SSR3 UGP2 BID MSH2 RAB1A S100A11 CDC34 EMC2 HNRNPU PSMA6 COPG1 USP15 TTC4 RABL3 GPKOW RAB25 PPM1B CNN3 GANAB UBE2N EIF3G SPTLC1 ALDH9A1 PRKACB RCC1 EEF1D OLA1 ADPGK RPL3 PSMA1 AP2S1 PGRMC1 AP1B1 KPLCE HK2 UGDH TGM3 ALDH16A1 EEF1A1 BLVRA SERBP1 AKR1B1 PEPD VBP1 NONO NAA15 TPI1 HMGN1 ARPC5 PFN1 HDGFL2 RDH11 SEC61A1 NSDHL SLC37A4 TOR1AIP1 CAT RNF220 COPS6 PPP4R3A CASP3 SH3GL1 EBNA1BP2 KPRP CBX3 MDH1 SPAG9 SSB LTV1 PKM OXCT1 GARS1 PRMT1 UBE2L3 L2HGDH PSMB1 CTH ATP13A1 RPS9 CYCS MOB2 GSTM3 PSMA2 MAPK1 TOMM40 NUDT4B TAB1 API5 PSMD4 POR UBE2R2 BRI3BP ODR4 ACBD3 SARS1 SBSN CAP1 AURKAIP1 ATP5F1B PNO1 EIF5A PFAS RFC5 NUP50 IPO4 RPL12 ABHD14B SURF4 XPO5 LPCAT1 DYNLRB2 ECM1 SSBP1 PPP2R1A MFAP1 ATP5PO SACM1L SNRPE QPCT TXNDC12 ARIH2 RPL35 POLR2K SDHB DTYMK MESD RNPEP MARCKS ARPC5L H2BC26 SLC25A24 ARF5 SARNP NAP1L4 ARG1 PSAT1 FABP5 FKBP10 ECHS1 CA2 SFXN1 ZC3H15 MAP1B PGAM5 ALDH3A2 ARHGAP10 HADHB DNAJB11 XRN2 RAB5A ECPAS RPL34 UBR1 PSMB7 PPP6C EDF1 GNB1 ERP44 PGP PPA1 EIF1AY RPL27A HNRNPK GABPA GGCT CCT6A STRAP ERGIC3 HM13 PSME3IP1 SHMT2 UPF3B PSMD2 KHDRBS1 PSMD8 H1-3 EIF6 BUB3 RPS23 MCM7 LUC7L3 LTF LBR CISD2 UNC45A CTPS1 FOXK1 ELOB RAB3D PIP5K1C CHORDC1 ME1 FAF2 APOC3 PDIA6 PAICS PSMG2 PTS RNGTT SLC7A5 CASP14 ATP6V1C1 LRRC59 ANXA1 RPL13A NAP1L1 RPS11 TMEM43 AARS2 RPS19BP1 DDX17 PDIA3 PPIL4 ALG1 UCHL1 PSMA3 TMEM263 ZMPSTE24 DNAJC7 TKFC RAB11A HSP90AA1 ACTN1 PPP2CB RIC8A ACAT1 MARCKSL1 PRDX5 STARD7 ACADM VDAC2 PLS3 EIF3B WDR77 HK1 RPL11 SNX2 ATP1B3 PPP5C RRS1 SAMHD1 RPN2 PRPS1 SAP30BP RABEPK NTHL1 RPL9 PRUNE1 MORF4L2 FAM114A2 GTPBP1 SLC25A10 SCD ARIH1 NARS1 PANK4 STUB1 LCMT2 RPL19 USP14 GSPT1 IMPDH2 CNBP BCAP31 ISYNA1 MCM3 TSN HLA-C LUC7L TUBG1 MANF DARS1 GBA1 PRPSAP2 COPS8 FGF2 EIF4A1 GSK3A PSMB6 RRM1 ARPC2 SEC63 PMFBP1 EMD PI4KB SRP54 ATXN10 ARF3 HNRNPM PRPS2 TMPO MAT2B PGRMC2 HSPA9 ATP5F1A UHRF1 NDUFA10 SNRPA PCYOX1 PSMA7 ATP5MC1 PRMT5 PURB CCDC47 H4C1 HTATSF1 BSG COL24A1 FKBP8 DCD PIN1 HSPA4 NAMPT HAL MAP2K3 RAB18 EXOSC2 RAB35 RPL26 SERPINB2 TGM1 MAPRE1 PPAT TMEM97 TIMM23 PARK7 RCN1 OTUB1 ANXA6 SPCS3 PSMB5 NIPSNAP1 KPNB1 CORO1C SGTA HDLBP CAPN1 ETF1 CKB SEC11C RPL5 HPF1 GAPDH KDELR1 DDB1 DSP CAPZB RPL7 SNRPD2 RBM3 TARDBP TWF2 PBRM1 EWSR1 LLPH KPNA3 SPTAN1 RACK1 COPRS ARL2 ATP6V0A2 RAB21 RAB7A CTTN ERP29 ADAT2 EPPK1 NUCB1 RPS17 NASP MAT2A TOMM70 FDPS RBM10 TRMT1 ATP5F1E ALDH7A1 PSMD1 GLOD4 CUL4B HSP90B1 CLCC1 GLG1 DNAJA1 ATP1A1 XRCC6 ZRANB2 RPS2 CHMP2B THYN1 IRGQ TMEM33 MTCH1 UQCRC1 RPS16 NAA50 EEF1B2 CD99 TBCB CHCHD3 FRG1 DFFA PTMA LETM1 RPN1 STOML2 SPIN2A DDX3X RCC2 SH3PXD2B HNRNPH1 COPS5 PRDX2 SWAP70 ZNF22 RPL35A SNX6 TKT LGMN CENPV AHSA1 HSP90AB1 TOM1 RRAGB CAST LTA4H HNRNPDL TTLL12 DDX1 HRNR PLPBP NOAZFP FAU LSS EI24 GNAS PFKFB4 NT5DC1 UBE2V1 EPHX1 APMAP COXFA4 RO60 NME1 ENO1 TFG HMGCS2 RNH1 HMOX2 RPL14 NUCB2 COPB2 THUMPD3 PHB2 DCXR NIT1 NEMP1 HMCN1 ABCF1 TRAP1 ATP5F1D TES ANXA2 DHX9 KCTD5 HADH COLGALT2 RPS26 ANKMY2 NUCLEOLIN RPS7 PSMG1 YWHAZ BYSL PFKL RALA RPS15A OXSR1 HARS2 RPS12 FLNA NMT1 HYOU1 FAM50A PMPCB AAAS MCM4 VMP1 IARS2 TPT1 PDHB WLS PALS2 SRRT HLA-B CDC123 FKBP2 ATP6V1A SSR4 HACL2 TFRC ERI1 AKT1S1 RAB23 STK38L PRKCI SERPINB3 CWC15 CLPP ARPC4 MSN COPS4 EPRS1 CDK1 ACAT2 FHL1 ACTN4 SUCLA2 DDX39B PPIA GMNN PPM1F SAR1A UBA6 GMPS MAGT1 SCRN1 MYH9 RTRAF ALDH6A1 EBP GNAI2 EIF3F CNPY2 ADRM1 ARPC1A KCTD12 TOLLIP S100A9 TIMM50 NDUFS3 H2AC4 CRTAP CUL5 TSEN2 LMNB1 VAPB NPM1 CCDC169 TMEM109 PPP6R3 MAP4 AUP1 LAP3 DDOST SERF2 NACA LCMT1 RANBP1 CALR DCPS LDHA POLR1C RPRD1A TALDO1 SLC25A13 NUP93 PRAF2 TP53RK SCP2 ASPH OSBPL1A NENF SHPK CDKN2A LCLAT1 MLEC UGGT1 ATP5PB UBA3 RPS20 STK4 UBB GSDMA SLC25A6 TMEM38B SEC61B CUL3 NDUFA5 CAND1 VTA1 CHID1 ACOT7 DNAJB12 PFKM YWHAE HSPA1A SLC25A5 RFC2 GPI TBCA DBNL GLRX3 SYNCRIP SPIN1 RAB5B TIPRL GART SND1 TMED10 CDIPT ALB SNRPD1 CSDE1 PDIA4 ERG28 UBE2E1 RAB13 DPM1 SERPINB6 MYL12B AK4 EXOSC6 ABCF2 GTF2B SUPT16H TPM4 AAMP CS USP16 PPP1CC RPSA DNAJB6 MORF4L1 WDR70 CPOX MTHFD2 ALDH2 DOCK7 TSFM RPL6 LMNA PCTP PCNA HNRNPA3 NPTN QTRT2 ATP2B1 TRMT6 HMGN2 CCT4 DDX6 DCTN6 LIN7A AASDHPPT SPCS2 MTHFD1 AHCY SRPRB PFDN6 MAGED2 FLG PSMB4 VDAC1 GSTO1 TRIM28 HSPD1 TMX2 HAT1 JUP FH SRP14 MRI1 SEC62 RPS18 PDCD4 WARS1 SRSF3 PFN2 COASY EIF4E PSMC6 PPP1R14C PDCD2L CDC37 CANX SNRNP70 PBK SCAMP3 HNRNPF AK6 GDI1 SLC1A5 COX4I1 GNAI3 GMPPB KIF5B IQGAP1 CKMT1A G6PD STOM ISCU POF1B MRPS16 LARS1 ENDOD1 GSR CFL1 GCLM C11orf98 COX14 ASNS PITPNB RAB6A SERPINC1 PFDN1 SKIC8 SESN2 HPRT1 RBM8A PRKACA ACSL4 YWHAB IPO9 EIF3K NARS2 RPL17 RNASEH2C EPB41 RPL23 OAT SERPINH1 PPP2CA FASTKD4 PSMC2 FAIM SPINT2 RPL31 TXN DDHD1 MED23 CDV3 SPART CIAPIN1 UMPS DUT SNUPN SLC25A11 POLR2E C1QBP LRRC40 HCCS RARS1 PPP1CA PSMB2 RPL18 KPNA2 PPM1A PCMT1 RPS25 NGLY1 B3GAT3 MICOS13 PIP4K2C TMX1 LAMP1 CRNKL1 PRPF31 IGF2BP1 DRG1 EIF4EBP1 CSE1L RBM39 CYTIP HSPA8 COPS7A PSME3 MCM5 LMAN1 ACO1 SLC25A15 HSPA5 ATP5ME PFDN2 FASN RBBP4 NCLN CCT2 EZR EIF4H RPL23A TMX4 PPP4R2 GPX1 ELAVL4 NRAS PGAM2 CCT8 P4HB LSG1 DSTN FUNDC2 IFT27 NDUFS8 CDK6 EIF3E PSMC3 S100A7 NAA10 PGD CDS2 LOC102724023 HACD3 JAGN1 THOC3 H1-0 MAPRE2 UBA5 U2AF2 SRM NSUN2 TRAFD1 LSM3 EIF2S3 RPL22 PSEN2 RAB5C C8orf33 CAPZA1 VCP COPZ1 RANGAP1 MT-CO2 TECR CWF19L1 PRDX4 CPNE3 OGFR IVL VCL HNRNPA0 NAPA CGGBP1 DCTN2 PDLIM1 SCAMP4 POLR2H PSME1 GLMN RPS4X CLPTM1 FUS JAK1 RBMX TCP1 ELOVL5 YWHAH IDH3A STK38 UQCRC2 FARSB ALDH1B1 EHD4 TUBA4A SARS2 PSMD3 MAP2K4 CIRBP CKAP5 PNKD COTL1 SORD YARS2 RPL15 TFAM SLC25A3 TXNRD2 PDCD6IP PEBP1 MTAP PKP1 SERPINB12 NDUFAF3 ARL8B RAN

Column: mmc2.xlsx-Table_S3_Hspa13_Pellets-Gene
Caption: Supplemental Tables S1–S3
Genes (1463): RPA2 IGF2BP2 AGL CDC5L PRDX1 RBM28 STT3B CEBPZ GEMIN8 ATR PTDSS1 GART SRP9 SLC25A3 ATP1B3 ATXN2L LARS2 NUDT5 RBM8A MYO9B ARPC2 POLR1D SDE2 NSF MRPS31 PANK4 ARID1A SERBP1 RPL10A HECTD1 RPL7 ATMIN CSNK1A1 MYBBP1A RPS26 TIPRL ERAL1 RPL27 DYNC1H1 CIRBP YTHDC2 RPS5 LLGL1 CCNK MTHFD1L PHF2 LMNA SYNCRIP DDX18 CHTF18 NUP98 DDX1 PDCD11 RALY GARS1 LMNB1 KNTC1 SUZ12 CCT3 GEMIN5 EXOSC6 ESYT1 MRPL13 LIG3 LARP1 MRPS7 PCBP1 CCNL1 NUP214 MCM7 PLCG1 TPM3 NACA ARL3 NMNAT1 PAAF1 PCCA ALDH18A1 RRBP1 SNRPE HMGA1 SESN2 SRP72 UBB FARSA C1QBP GYS1 MOV10 CBX4 COX4I1 RPS3A SMG1 WDR7 SND1 MRPS2 RPS11 HSPA13 IFT172 HNRNPUL2 XRCC6 TMPO RPL29 IGF2BP3 EIF3K SELENOF CWC27 HADHA KDM5A FMR1 AGTPBP1 PAK1IP1 RPL36AL CEP170 POLR2H LGALS3BP MDH2 VPS35 MRPL30 EEFSEC KIF11 DPM1 EIF2B4 MEN1 GEMIN2 PRKDC NOP58 UBR4 INTS1 EZR TSSC4 AP3D1 NSMCE3 ZNF687 TIA1 SNU13 HNRNPAB PFKM DIABLO ELMO2 C1orf35 ATP5MC1 PRPSAP2 COX6C GADD45GIP1 POLR2C FBL HM13 YARS1 STOML2 FLOT1 EIF2A DNAJC13 APEH RPL31 DDB1 RBM39 KIF2C BRIX1 EIF3L ADAR MRPL28 DDOST RBM22 PRPF38B MRPS28 XRN2 RPL12 PSMB2 XRCC5 NCBP1 MRPL9 ZCCHC17 CKMT1A ANAPC4 SUB1 USP39 NUP188 EIF6 AGO2 COQ8A MRPS22 NBN ABCB7 SRSF10 TEX10 TMED10 WDR6 MPHOSPH6 CDS2 FLNA EBNA1BP2 PSMA6 RHOC PGAM5 EARS2 POLD1 EPPK1 TRA2B SAFB2 MSN GEMIN4 SLC25A20 MRPL20 ALYREF RPL8 ASH2L DHX30 GCDH H1-2 EEF1G TFRC ERLIN2 RPN2 AAR2 NEB ARHGAP8 NUCLEOLIN HK1 SNTB2 NT5DC2 ATAD3A LSM12 DDX47 LSM8 PPIE MRPL46 HSP90AB1 HNRNPK RPL35 EIF3F RAN SORD PDCD6IP PRPF19 SMC4 RPS15A NGLY1 ATP6V0A1 IPO5 ARAF ARPC4 UBE3C EIF1AY PSMC4 CHID1 NDUFB7 CBX8 ACTB UBR5 ATP2B1 XPO5 TOP1 PHF6 TIMM9 HECTD4 CLN6 POLR3E UBAC2 RETREG3 GTF3C5 DDX20 LIN28B MCM6 RSRC2 FLII UTP20 BAZ1A UPF1 UBE2S DDX54 SART1 RPF2 MARK2 PPP2CB PLRG1 EXOSC4 DDX5 RPS9 CNOT3 CWC22 DHX57 LUC7L2 MSX1 SRCAP COPS5 FXR1 RBM26 RBM4 AARS1 NAMPT RANGAP1 STAU1 MRPS15 CDK12 FH ASCC3 NUP205 DLAT RRS1 MRPL41 EFTUD2 NIPSNAP1 EIF3E HADHB BYSL VCP TUBB6 MRPL17 RIOK1 DDX17 SRSF6 BCAS2 SLC25A11 SLC25A12 COPB2 ADSL DDX19A CAPZA2 MAIP1 CCT8 TRMT10C DNM2 POLD3 RBM3 BIRC6 TMEM11 ACAD9 PSMB7 CNIH4 RUVBL2 CUL4B NDUFS7 KMT2A VDAC3 RPL17 NUP88 PAICS ILF3 RIF1 PITRM1 NDUFS3 PDIA4 PABPN1 ELAVL1 PELO HSD17B10 SLC27A4 DCTN6 CLNS1A DERL3 EEF2 FAM120A POLR3K TUFM SEC16A NDUFA2 PSMD3 YWHAE ICE1 GPI H2AC4 SLC25A6 PSMC6 TM9SF3 DARS1 LBR RHBDD2 FARSB HSPA14 ABCF1 HUWE1 DNAJA3 PGD SCAF1 RBBP6 DHX9 RPS12 ARF3 SSR3 DYNC1LI1 ABI1 TOMM22 RPL3 PRPS2 PSME4 RPTOR MRPL38 MRPL14 CACYBP PCCB SHPK CRNKL1 MRPS10 FASTKD4 SAP18 DDX23 RRP8 DIAPH1 MRPS5 HNRNPU NLE1 PPP1CC FLNB DPYSL2 SBF1 PSMD14 PI4KA ADRM1 HSP90B1 YBX3 CSNK2B PRMT5 GPS1 LRRC59 RBFOX2 SNRPF H1-4 CNOT1 ZC3H11A UQCRC2 GNL3 MRPL22 AHCY SOD2 RPL4 AGK RPS24 RAB6A YWHAH NUMA1 VPS16 LRPPRC SPTLC1 SRSF7 MYO1B ME2 ARHGEF2 GYG1 SRSF9 PSMC1 USP36 MCCC2 BCR SRBD1 MTDH STAU2 CTBP2 GALK1 LAP3 TP53 SNRPB RSBN1 VKORC1 SRM KHSRP ATP2A1 NCAPD3 PRPF40A SSRP1 SMARCD2 MCTS1 ATP6V1A AK4 MKI67 NSD2 RABL6 MTA3 ALDH7A1 HARS1 RPL18 EXOSC9 ECHS1 PDHA1 SLC39A10 CLEC16A CTPS1 LUC7L3 PSMD2 PPAT YWHAB DHCR7 CCT4 COX5B TRIP12 EIF4A3 HNRNPH2 HERC2 NDUFA5 ATIC ELP2 ATP5F1D PSMB6 NSDHL CYFIP1 PSMA1 PSMC5 ATP2A2 NCAPD2 DNM1L CSNK1E RPP30 PUF60 MRPS9 MRPS16 SLC7A5 RAB7A NKRF ACOT7 NDUFB8 MRPL49 PKP4 NDUFS2 BUD13 H2BC26 EIF5B AFDN POLR3B LMNB2 EIF4G1 NNT PTBP1 EXOC2 DNPEP TKT AHCTF1 TMEM209 SEPTIN9 C19orf53 RCC2 ALDH16A1 NCAPG2 NIPSNAP2 BRD7 YWHAZ NDUFV1 TRMT1 EIF2AK2 EMD RPL26 MRPL15 RPS7 STOM HSD17B12 COPG1 COPB1 SEC11A HDAC1 CENPV SART3 PES1 TMEM41B CBR1 H1-3 SRSF1 PSIP1 SHMT2 MRPS23 RBMX PTCD3 NOP56 CLUH U2AF2 MAGT1 HNRNPM WDR36 NOM1 MMS19 NDUFV2 RPP14 RSL1D1 MYH10 PUS1 MYCBP2 DDX52 PSMD1 TPI1 ZC3H14 MRPL44 EXOSC7 JAGN1 SLC16A10 KPNB1 PRDX4 POLR1C PIK3R4 PHKA2 NUP85 THOC6 MAGED1 XPO1 DICER1 GCLM MTREX PPM1F MED23 SF3B2 RMP64 DDX46 EIF3CL DKC1 UFL1 DCTN1 CHLSN TRAPPC3 IGF2BP1 SLC25A5 SRPK1 HNRNPA0 SMARCA4 HMGN1 AASS CIAO2B SRSF2 LENG8 H1-10 CBX2 ACADM AIMP2 AGAP3 YWHAG SRP14 SEC63 SOAT1 PPP1CA IMMT CCAR2 MYL6 PYCR1 ZC3H4 DCTN2 MCMBP BUB3 NDUFA10 MYO5A HDLBP PRMT1 DYNC2H1 WDR11 MTPAP PDHB CSNK1D TNPO3 STRAP SENP3 ATP5F1B CLPX KLHDC4 FIP1L1 SUN1 MRTO4 ACOT9 MRPL58 COPA NONO AAAS MRPS27 TRMT6 HARS2 ANAPC1 ATP6V0A2 MON2 IDH3A ZC3H18 SDHB RPL21 NCAPG RPL23 ZFC3H1 CDIPT MBOAT7 PDS5B SMARCD1 DAZAP1 MFAP1 HIP1R HPRT1 THOC1 SNRPD1 SF3B1 ACSF3 ENO1 SLC16A1 SIN3A ACTR10 RAE1 SON RAB11A HNRNPH3 VPS52 NDUFA12 LPCAT1 ACTR1A XPC RPS13 AK6 PKM GPAA1 VCL DDX50 ARPC1B RPL6 AHSA1 PNPT1 FRG1 GTF3C3 MRPL24 HNRNPUL1 OXA1L RPL13A FUBP1 RNPS1 MRPS35 DHRS7B RFC1 TUBB RPL23A KDELR1 SEC61A1 DARS2 TRIP13 TSPO ITPR2 RPL36A GCN1 HTRA2 CLINT1 RAB35 DIMT1 VAC14 SAP30BP EML4 YTHDF2 RARS1 DNAJB6 ERCC3 EXOSC2 AQR RAD21 TLN1 GTPBP4 MAT2A TARS2 MCM4 WDR33 SSR4 MRPS24 RPL28 ARV1 RARS2 CNOT11 MKRN2 KIF2A G3BP1 ZC3H8 EPHB6 EMC1 DCAF1 RRP9 FASTKD5 URB2 ARCN1 MSH6 POP4 GRSF1 BLVRA FTSJ3 NDUFB4 VDAC1 SKIC3 ACIN1 HACD3 TMEM177 MAD2L1 XAB2 ITPR1 ENAH ZNF326 DVL2 POP1 PICALM LCLAT1 POLE SKIC2 NUP210 CCT5 DNAJA2 DIS3 DNAAF5 NAP1L4 EEF1B2 MAGOH POLR1A COXFA4 HSPA4 PABPC1 IMPDH2 PC PYGB DDX27 ATP5F1A SFXN1 MTOR SUCLG2 ANXA2 PKP2 CNOT2 SRP68 TRA2A CDC40 GOT2 SMC1A FUS EMG1 DLST RPS8 DDX10 HNRNPA3 MEPCE ACAT1 MSH2 SLC2A1 RAB13 EMC4 HMGN2 AP4M1 DLD SMARCC1 TBL3 SRRM2 GATAD2B GNPDA1 LOC102724023 LUC7L SNRNP200 ATP5MG MDH1 PFAS WDR77 FOXRED1 TLCD3A USP9X HYOU1 SMCHD1 PYCR2 MRPL16 PSMC2 GAPVD1 NARS2 TIMM23 CDK11B KTN1 ZCCHC3 TAF2 NPM1 HNRNPF PDAP1 ABCC4 POLR2E WDR81 HTT HNRNPD MRPL50 WFS1 ILF2 ACAA1 YIPF5 CCDC124 GLUL ACACA KPNA1 PWP1 LARP7 CWC15 SAMM50 SNRNP40 SERPINH1 CCAR1 HSPH1 NCBP2 RBM17 DAP3 NOC3L DDX21 EIF3I INTS7 CHCHD3 RPN1 SCFD1 DDX41 KPNA3 NEK3 AUP1 HDAC2 VIM EIF2S2 DNAJA1 ZFR IGF2R WDR82 XPOT CDC27 PPAN RPS2 HCFC1 EP400 HNRNPA2B1 BAG2 STT3A PSMB5 CCT6A MYL12B PRDX6 GPATCH4 HSPA5 IPO4 EXOC4 MATR3 HACL1 OAT MSH3 CDK1 EIF4A1 SETD3 CHD4 RPL18A KIFBP C18orf21 MRPL3 COLGALT1 RRP1 ANXA5 HNRNPH1 NUP62 SEPTIN7 FKBP3 ABCF2 EIF3A KHDRBS1 ASPM TFIP11 CDKN2A EEF1A1 OBSCN CDC45 FLOT2 LARS1 GFM1 EXOSC1 RBM25 PHB1 SLC25A18 DDX39B INA MED20 HSPA9 EIF4G2 EDF1 CDC37 LYZ NUP155 EIF2B1 RCC1 RUVBL1 KIDINS220 SF3A1 NDUFS4 FAM91A1 GTPBP1 SEPTIN2 PDPR EPRS1 CKB DOCK7 NSD1 SSB CCDC47 AASDHPPT ATXN2 H3C1 GNL2 RAB9A AP3B1 CPVL MARS1 EIF3G HNRNPC MRPL43 CSNK2A1 RPLP2 RPL22 IPO9 SEC24C TIMM50 SF3A3 TAMM41 MAP2K2 ATP5PO COX7A2 SMC2 CFL1 PSMB3 SDHA TCOF1 MYO6 IMPDH1 NUP160 TNPO1 NDC1 FAF2 MRPL39 PRPF31 HSPE1 NUP133 FANCI CKAP5 ATP5F1C PTPN13 SLC25A13 RPS18 UBE4A PSMB1 SNRPA LMF2 PKMYT1 RAB5C RPA3 PKN2 POP7 TFB1M RBMS1 MRPS12 EIF2S1 PRPF4 IRS4 AKAP17A GRWD1 BTAF1 RNPC3 CAT SMARCE1 RPL10 CDK5 LRBA MRPL48 SRSF11 EIF3M PCK2 NFS1 CCT2 FASN CIBAR2 HNRNPR IARS1 ZBTB2 COIL DDX39A PIN4 HSPB1 ELOVL5 POLA1 MAP1S MDN1 PNO1 SRSF3 HSPA4L AP3M1 KPNA2 SSBP1 CSE1L SNW1 ARL6IP5 RFC5 USP10 NUP93 RPL9 IDH3B LOC102724594 ATP6V0D1 MYO1C CNDP2 RECQL MRPL2 MRPL21 RPL15 TRAP1 EHD4 USO1 QNG1 MRPS18A PSMA2 SACS NARS1 PSPC1 NAT10 NOB1 AP2M1 ZC3H13 RPS6 PPIB TNIK TUBB4A SCML2 RPS10 ATP6V1E1 SFPQ DCTN3 PDIA6 TSN SMARCC2 MAGED2 TRRAP NOLC1 ALDH2 VAPB BAZ1B EEF1D RFT1 RPL13 PCNA RPA1 THRAP3 EAPP RPL5 MT-CO2 DBT NBAS SREK1 ATPAF2 HNRNPA1 POLR2K PDHX LYAR HEATR3 RPL7A POLR2B CEP44 PAK4 UBA1 UGGT1 PPIL1 AP1M1 TUBB4B AP1G1 PURA MCM2 CD2BP2 RRP1B SLC1A5 HSP90AA1 CPSF6 MTHFD1 PUM1 HP1BP3 EIF3B ETFB AP2A1 DSP NOC2L CANX RBBP5 YBX1 CHD3 NCLN TMEM33 RPS16 MLF2 HSPA1A EIF5A SARS1 TMEM245 CUL1 OXSR1 SRSF4 SURF4 RRP15 REXO4 MRPS30 MTA2 POLR3D KARS1 RPS28 GANAB FYTTD1 MBNL2 NDUFA13 AIMP1 MRPL32 DCAKD RTCB LSM7 SMC6 DOCK1 CLK2 HAX1 NAP1L1 PSMB4 BCLAF1 RNF5 SMARCA5 RPS14 CARM1 RBM14 MRPL34 AIFM1 SMC3 MICOS13 SCAF4 QARS1 CUTC DERL1 HEATR1 AP3S1 PTDSS2 ALDH1L2 RAB3GAP2 DHX15 ASNS SMU1 EXOSC10 KIF22 ATAD3B RBM34 PSMC3 MAPRE2 SMARCB1 PGK1 GAPDH RPL34 ATP1A1 HSPA8 TAF9 TOP3B SLC25A10 NXF1 RAD50 TXNDC5 ZC3HAV1 RBM15 GFPT1 KCTD12 POGLUT2 DDX31 PHGDH DRG1 ACTR8 GPD2 RPL11 PBRM1 PSMA4 CSDE1 PCBP2 P4HB PRPF8 PRP4K CS MRPL19 CAD NSUN2 TMEM109 RANBP2 CCT7 TMOD3 SEC22B RPL30 ATP6V1D ERLIN1 MTFP1 TSLIG3A POLR1E PDIA3 GNG12 RPL36 MRPS34 FEN1 MRPS14 NDUFA9 TRAPPC10 UBE2E1 LDHA MRPL4 PSMA7 ACTL6A COPE POLRMT WWP2 GLUD1 TCP1 PPIA WRNIP1 RPLP0 VDAC2 DDX24 RPSA SF3B3 MCM3AP HK2 UCK2 EIF2S3 NCAPH PA2G4 ERH ZNF22 POLR3A PRPF6 ARPC1A VARS1 TUBG1 VPS53 RDX ARID2 RRP12 NOP2 RDH10 ARPC3 PFDN2 RPL19 DCTN4 RHEB PSMA3 RBMX2 SKIC8 RBBP7 EIF3D PABPC4 H1-0 YEATS2 NEFM AP2S1 EIF3H RPS3 CAND1 ATP13A1 HNRNPL RPL24 XPO7 CRAT ETF1 PIGK ATP6V1G1 DHX37 TIMM44 ANXA6 PDCL3 LMBRD2 NKTR CDK5RAP1 SNRPD2 TARS1 SRPK2 NDUFS1 RTRAF TUBA1B MAP1B PARP2 SNX2 LRRC40 LONP1 CDC23 PHF5A RPL27A THOC2 SPEN STXBP3 SLC3A2 WDR5 RSBN1L TUBGCP3 SUCLA2 IDH3G WTAP TBC1D4 CLTC PLEC MRPL18 MYH9 NUP107 STBD1 ATP6V1C1 SERINC1 DNAJB11 SPCS2 MYO1D SNRNP70 TSFM HSDL1 NRDE2 RIPOR1 SLC25A1 APEX1 WDR3 HACD2 MORF4L2 DNMT1 DDX3X ABCD3 ADNP NDUFA6 RPS20 PRDX2 RACK1 SRRM1 WDR43 SLC37A4 RPL14 HSPD1 CPSF2 CLTA SUPT16H ARF5 MCM5 HPF1 SF3A2 IARS2 PSMA5 HNRNPDL RPL35A CEP63 ACLY CPSF7 C2CD5 HSDL2 GTF3C1 ALDH5A1 TARDBP BPTF LDHB OGDH RPS19 ACTR2 RPS21 MCCC1 SNRPB2 PFN1 MRPL1 ACTR3 WDR37 PHB2 WIZ ESYT2 PARP1 MCM3 EIF4B MRPL45 MRPL23 RPS25 HLTF CAMK2G TUBGCP2 SUGP2 ITPR3 SNRPD3 MRPL47 THOC5 PPP6C MRPL37 MRPS26 CPSF1 ECH1 RPS4X TRIM25 ARGLU1 MRPS18B RNF213
